Paper: PMC5513031
Source: Rummagene, which extracts columns of genes from supplementary tables. Genes are given as human symbols even where the study used another organism, and not in the table's order.

Column: 12888_2017_1412_MOESM1_ESM.docx-1-Gene_symbol
Caption: Five hundred and twenty patients (both outpatients and inpatients) were enrolled from **1**  Supplementary information. Figure S1–4 and Tables S1–8. (DOCX 695 kb)
Genes (29): HTR1A, AKT1, CES1, GRIK2, BDNF, RGS4, CYP1A2, CYP2C19, CYP2C9, NEFM, OPRM1, HTR2A, HLA-A, ABCB1, DDIT4, CACNG2, RPTOR, CYP3A4, EPHX1, CRHR1, GRIK4, UGT2B15, CYP2B6, FCHSD1, CYP2D6, SLC6A4, DRD3, ADGRL3, COMT
